Paper: PMC6828820
Gene lists read by software from the paper's tables and supplementary files (Rummagene). Names were converted to human gene symbols, whatever the organism studied; row order is not kept.

Column: fendo-10-00741.nxml--Protein_name
Caption: 44 from the identified pepetides (n = 63) were located in the functional domains (**Table 2**)  Differentially secreted peptides located in functional domain or region based on Uniprot or Pfam databaseKCRMTPISENOBPYGMMYL3MLRSMYL1ALDOAPGK1ACTSMYH6TPM1TCTPTITINGAPDHCAH3HBA-A1HBB-BS
Genes (16): ALDOA, AMPD1, HINT1, LDB3, MYBPH, MYH6, MYL1, MYL3, NDRG2, NEB, PEBP1, PGK1, PYGM, SPAG1, TPM1, TPT1

Column: fendo-10-00741.nxml--Protein
Genes (10): ALDOA, GAPDH, MYH6, MYL1, MYL3, PGK1, PYGM, SPAG1, TPM1, TPT1
